Source: Rummagene, which extracts columns of genes from supplementary tables. Genes are given as human symbols even where the study used another organism, and not in the table's order.

Genes (38): ABCB1, ABL2, ACSL6, ARHGEF12, ARNT, CBFB, CEBPA, CHIC2, DEK, ETV6, FLT3, GATA2, GMPS, GSTT1, HLA-A, IRF1, JAK2, KIT, KRAS, LPP, MLF1, MLLT10, MLLT11, NAPB, NPM1, NQO1, NSD1, NSD3, NUMA1, NUP214, PICALM, PML, RARA, RUNX1, SH3GL1, STAT5B, TERT, ZBTB16
Column: oncotarget-08-7891-s002.xls-Sheet1-Gene_symbol

Genes (578): A1CF, AACS, ABCC11, ABI3BP, ABTB2, ACACA, ACOXL, ADA2, ADAM23, ADAMTS19, ADAMTS9, ADARB2, ADGRB3, ADH1B, ADH4, AFDN, AFF3, AFF4, AGBL1, AHCYL2, AHI1, AIRIM, AKAP12, AKNA, AKT2, ALLC, ALX4, ANK2, ANK3, ANKRD16, ANKRD55, ANKS1B, AP3B1, APLF, APOBR, ARHGAP31, ARHGEF10L, ARHGEF18, ARHGEF28, ARHGEF33, ARID5A, ARL5C, ASAP2, ASB2, ASF1B, ASIC2, ASRGL1, ATF2, ATL2, ATP2C2, ATP5MC3, ATP8A2, ATP8B1, AUTS2, B3GALT1, BAG1, BCO1, BID, BIRC2, BPIFB2, BTBD8, BTBD9, C19orf47, C2orf68, C2orf76, C7orf33, C9, C9orf153, CACNA1B, CACNA1E, CACNA2D1, CACNA2D3, CACNB1, CADM2, CALD1, CAMK1D, CAMK1G, CASZ1, CBL, CC2D2A, CCDC144A, CCDC149, CCDC18, CCDC6, CCDC66, CCL19, CCN4, CDC37L1, CDCA8, CDH13, CDK14, CECR2, CEMIP, CEMIP2, CEP192, CFAP263, CFAP299, CHCHD6, CHGA, CHMP5, CHN2, CHRNA1, CIB3, CLEC4C, CLN3, CLN8, CLSTN2, CMIP, CNDP2, CNTLN, COL15A1, COL18A1, COL22A1, COL23A1, COL4A2, COL4A3, COL6A5, COLEC11, CP, CRACR2A, CREB3L1, CREB5, CRTC1, CSMD1, CSMD2, CTNNA1, CTNNA2, CTXN3, CYP2E1, CYP4F12, DAB1, DCAF6, DCLK1, DDAH1, DEFB127, DENND6A, DEPDC5, DGKB, DHDDS, DIAPH3, DIMT1, DLST, DMGDH, DNAH17, DNAH6, DNAJC1, DOCK10, DOCK2, DOCK3, DOK5, DPH1, DPP10, DR1, EBF1, EIF4B, ELMO1, EML6, EPHA4, EPHA6, ERBB4, ERC1, ERMP1, ESR1, F12, FAM107B, FAM13A, FAM149A, FAM3D, FARS2, FBH1, FBXO21, FCER2, FETUB, FFAR1, FFAR3, FGF12, FGFR2, FHIP2A, FHIT, FLT1, FMN2, FMNL2, FOXI1, FOXN3, FOXP1, FRMD4A, FRMD8, FSD2, FSTL5, FUCA2, GAB1, GADL1, GALNT14, GALNT2, GBE1, GCFC2, GDPD5, GLB1L2, GLCCI1, GLI3, GLIS1, GORASP1, GP2, GPR161, GPR26, GPR39, GRIA4, GRID1, GRIK3, GRIK5, GRK5, GSN, H1-1, H1-2, H2AC4, H2BC3, H3C1, H3C2, H3C3, H4C1, H4C2, HDAC10, HDAC4, HECTD3, HECW1, HIBADH, HIP1, HIVEP3, HMGN2, HOXC13, HPS1, HPSE2, HS3ST4, ICE1, IFNA5, IGSF21, IL15RA, IL27, IL36RN, IL38, ILKAP, INPP4B, IPO11, IQUB, ISCA1, ITGA2B, ITGAX, ITGBL1, ITPK1, ITPRID1, JAK1, JDP2, KANK1, KANSL3, KCNAB1, KCNB2, KCNH1, KCNIP1, KCNIP3, KCNJ15, KCNQ1, KCTD8, KDM7A, KHNYN, KIAA0513, KIAA1958, KIF13A, KISS1, KLF9, KLHL9, KPNA1, KRT83, KRTCAP2, L3MBTL4, LAP3, LARS1, LDLRAD3, LDLRAD4, LEAP2, LHFPL3, LHX4, LINGO2, LIPC, LMX1B, LNX1, LONP2, LPAR3, LRBA, LRRC3B, LRRTM2, LRRTM4, LTBP1, MACROD2, MAN1C1, MAP1S, MAP6, MARCHF4, ME3, MECOM, MEGF9, MERTK, METAP1D, METAP2, MGST1, MINAR1, MLIP, MMP3, MPC2, MPP7, MRPL19, MRPS27, MS4A14, MS4A7, MTARC1, MTMR3, MYEF2, MYH11, MYLK, MYO18B, MYO1D, MYO3B, NAB2, NAV2, NCEH1, NDUFA5, NDUFB6, NEDD4L, NEFH, NELL1, NEMP1, NEUROD6, NFATC2, NFX1, NFYA, NHSL3, NLGN1, NRG3, NRP1, NRXN3, NT5DC2, NTM, NTRK3, NUGGC, NUP153, NUP50, NVL, NWD2, OAS3, OR10X1, OR6C1, OR6C3, OR6C75, OR6P1, OR6Y1, ORM1, ORM2, OTUB2, OVCA2, PABPC1, PALLD, PALM2AKAP2, PARD3B, PARP9, PBX1, PCBP3, PCSK2, PCSK5, PCSK6, PDE4B, PDE4D, PDE5A, PDE8B, PDGFD, PDGFRA, PDHA2, PDZD2, PDZRN3, PEG3, PFN3, PGCKA1, PGS1, PHACTR1, PHAX, PHGDH, PI16, PIK3C2B, PKHD1, PLA2G4C, PLA2G5, PLAC8L1, PLCB1, PLCG2, PLEKHB1, PLXDC2, PLXNA2, POLR1D, POLR3A, POMGNT2, PPARG, PPFIA2, PPL, PPP1R14C, PPP1R3C, PPP2R2C, PRKCQ, PROM2, PROX2, PRR14L, PRSS35, PRSS54, PRXL2A, PSG11, PSMF1, PTGS1, PTPN14, PTPN2, PTPRD, PTPRG, PTPRT, PYROXD2, RAB10, RAB11FIP4, RAB20, RAB36, RAB3GAP1, RABGEF1, RAD51B, RASGRP3, RBCK1, RBFOX3, RBMS3, RCL1, RCVRN, RFPL1, RGS7, RHCG, RIMBP2, RIN3, RNF126, RNF181, RNF187, RNPS1, ROBO1, ROR1, ROS1, RPS24, RPS6KA1, RPS6KA2, RPTOR, RTN4RL1, RUNX1, S100Z, SASH1, SAXO1, SBF2, SBK1, SCAPER, SCD5, SEC14L6, SEMA5A, SEPTIN9, SERINC5, SEZ6L, SFTPB, SGCG, SGCZ, SHANK2, SHISA6, SHROOM3, SIAH1, SLC1A4, SLC1A6, SLC20A2, SLC22A1, SLC24A5, SLC25A44, SLC30A8, SLC34A1, SLC35F3, SLC36A2, SLC39A11, SLC9A9, SMYD3, SNTG1, SNX30, SNX9, SORBS1, SORCS2, SPATA6L, SPINK4, SPSB1, SPTBN1, SPTBN4, SRBD1, ST18, ST6GALNAC5, ST8SIA3, STAB1, STAT6, STIM2, STK32C, STK36, STOX1, SUCLG2, SUN5, SV2B, SVIL, SYCE1, SYT2, TACC2, TBC1D1, TC2N, TDRD12, TENM2, TENM4, TF, THSD7A, THSD7B, TLE4, TLE6, TMED5, TMEM132D, TMEM14A, TMEM150A, TMEM161B, TMEM248, TMEM266, TMEM87B, TMOD1, TNFRSF10C, TNR, TNRC6A, TOP2A, TOPORS, TP73, TRAK1, TRAPPC11, TRIM34, TRIM46, TRIM6, TRIM6-TRIM34, TRPM6, TTC21A, TTLL11, TTLL5, TTN, TUBGCP6, TUT7, UACA, UBXN6, ULK1, UROD, USH1C, USP13, USP39, USP44, VWA5A, WHAMM, WRN, WWC1, WWC2, WWOX, XKR4, XYLT1, YARS1, ZAP70, ZBBX, ZDHHC2, ZNF205, ZNF383, ZNF407, ZNF555, ZNF618, ZNF730, ZNF787, ZNF93, ZSWIM5, ZWINT
Column: oncotarget-08-7891-s004.xls-AML_gene_prioritization-Gene_name

Paper: PMC5352368
